Source: Rummagene, which extracts columns of genes from supplementary tables. Genes are given as human symbols even where the study used another organism, and not in the table's order.

Genes (45): RARA BCL2 AGTR1 AR PTGS2 NR1I2 ABL1 SYK PLAU CES1 PRKACA COMT PTGS1 ATP2C1 DRD2 GSTP1 PDGFRB DPP4 PPARA ITGAL HRH1 SLC6A4 ABCB1 ALOX5 CYP2A6 HTR1A MAPK14 SRC IKBKB ACE LCK RXRA RARB ABCG2 KIT CCNA2 HSP90AA1 F2 PPARG CASP3 PDGFRA CDK2 PARP1 CHRM1 OPRD1
Column: pcbi.1002310.s005.xls-ADR2gene-GENENAME
Caption: 45 proteins associated with eight HepSEs in a co-occurrence analysis (Figure 6 and Supplementary **Table S4**)  The literature proof about the co-occurrence between the HepSE terms and protein target. The EntrezGene ID and PubMed ID (which can be linked to PubMed directly) are provided.(XLS)  Click here for additional data file

Paper: PMC3240589
